Gene lists read by software from the paper's tables and supplementary files (Rummagene). Names were converted to human gene symbols, whatever the organism studied; row order is not kept.

Genes (11): FASN, G3BP1, GAPDH, H4C6, LDHB, LMNB1, PARP1, RAN, SIRT1, TCP1, UBE2M
Column: antioxidants-11-02330.pdf-0-Genes

Paper: PMC9774693
